Paper: PMC10758130
Gene lists read by software from the paper's tables and supplementary files (Rummagene). Names were converted to human gene symbols, whatever the organism studied; row order is not kept.

Column: CG-24-263.nxml-Table_2-Genes
Genes (12): MT-ATP6, MT-ATP8, MT-CO1, MT-CO2, MT-CO3, MT-ND1, MT-ND2, MT-ND3, MT-ND4, MT-ND4L, MT-ND5, MT-ND6
